Source: Rummagene, which extracts columns of genes from supplementary tables. Genes are given as human symbols even where the study used another organism, and not in the table's order.

Genes (43): JMJD1C, PTMA, ERGIC2, FAM222B, S100A11, ARID3B, EMC4, TNRC18, MAP3K8, TMED9, PRDM2, SKI, POTEE, ARHGAP17, GBP4, TCEAL8, MGRN1, ZNF37A, TRIM33, KIAA0040, SERP1, DSP, GLIPR1, NFIC, MYO9B, ZNF704, TMEM212, FAU, YPEL2, DIP2B, SNUPN, PKIB, DAP, BRD7, MLF2, PXDC1, SBNO2, PGF, OAZ1, CLMP, H1-2, L3MBTL2, ABHD17A
Column: 41598_2021_95051_MOESM1_ESM.xlsx-Table_S8-Unnamed_3
Caption: with expression levels significantly associated with underweight status overall (e.g., non-sex stratified analysis) (Table **S1**)  Supplementary Tables

Paper: PMC8333418
